Paper: PMC10067411
Source: Rummagene, which extracts columns of genes from supplementary tables. Genes are given as human symbols even where the study used another organism, and not in the table's order.

Column: CAS-114-1451-s002.xlsx-Table_S1-Table_S1_List_of_primers_used_for_quantitative_RT-PCR
Caption: Master Mix (CellSafe). The list of primers used for qRT‐PCR is presented in Table **S1**  Table S1  Click here for additional data file
Genes (16): MVD, HMGCS1, ATF4, HSPA5, ATF6, HMGCR, SQLE, FOXO1, ERN1, ABCA9, LDLR, DDIT3, RACK1, ABCA1, INSIG1, EIF2AK3
